Paper: PMC7907040
Source: Rummagene, which extracts columns of genes from supplementary tables. Genes are given as human symbols even where the study used another organism, and not in the table's order.

Column: 12272_2021_Article_1314.nxml--Receptors
Caption: lysophospholipid receptors. G protein subtypes coupling to the specific GPCRs are listed in Table **1**  GPCR with its coupling G-proteinsBeta adrenoceptorsβ2-ARβ3-ARAlpha adrenoceptorsα2-ARAdenosine receptorsA2AA2BA3RFrizzled receptorsFZD2FZD3FZD4FZD5FZD6FZD7FZD8FZD9FZD10Lysophospholipid receptorsLPA2LPA3LPA4LPA5LPA6S1PR1S1PR2S1PR3S1PR4S1PR5
Genes (18): S1PR4, LPAR3, FZD9, S1PR3, LPAR2, S1PR2, FZD7, FZD5, FZD3, S1PR1, LPAR4, FZD8, LPAR5, FZD4, FZD2, FZD10, FZD6, S1PR5
